Paper: PMC9265033
Gene lists read by software from the paper's tables and supplementary files (Rummagene). Names were converted to human gene symbols, whatever the organism studied; row order is not kept.

Column: cancers-14-03084.nxml--Group_Name; cancers-14-03084.nxml--Group
Caption: Figure 2a and **Table 2**  Hepatic and rectal temperatures recorded at the onset (T0) and at the end (T21) of exposure to alternating magnetic fields, and the thermal increase in both tissuesG1G2G3G4G5G6G7
Genes (6): GPANK1, PRB3, BAG6, CLIC1, MSH5, C6orf47
